Paper: PMC8830887
Gene lists read by software from the paper's tables and supplementary files (Rummagene). Names were converted to human gene symbols, whatever the organism studied; row order is not kept.

Column: elife-76730-supp1.xlsx-Sheet1-Methods_Table_1_Antibodies_used
Caption: room temperature (RT), rinsed in PBS, followed by an antibody-specific antigen retrieval approach (see **Supplementary file 1**)  Antibodies.used.Antigen retrieval with: HD = 2 mg/mL hyaluronidase (Sigma-Aldrich) in PBS at 37°C for 45 min. S = 10 mM sodium citrate with 2 mM EDTA and 0.05% Tween-20 (pH 6.0) at 95°C for 6 min. L = 10 mM sodium citrate with 2 mM EDTA and 0.05% Tween-20 (pH 6.0) at 60°C for 72 hr
Genes (17): COL10A1, COL1A1, COL2A1, DLX3, DLX5, DMP1, HIF1A, IBSP, IHH, MMP13, MMP9, NR1I4, RUNX2, SOX9, SP7, SPP1, THRB
